Source: Rummagene, which extracts columns of genes from supplementary tables. Genes are given as human symbols even where the study used another organism, and not in the table's order.

Genes (6): MMP8 VEGFA TNF IL6 CRP CXCL10
Column: v1.xml-Table_3-Factor

Paper: PMC4279852
